Paper: PMC12084375
Source: Rummagene, which extracts columns of genes from supplementary tables. Genes are given as human symbols even where the study used another organism, and not in the table's order.

Column: 41598_2025_2134_MOESM1_ESM.xlsx-GSEA_gene-ANGIOGENESIS
Genes (48): CXCL8 SPHK1 CDH13 COL4A2 TNFSF12 IL17F C1GALT1 NPPB PF4 VEGFA SPINK5 ACVRL1 MYH9 CHRNA7 FOXO4 RNH1 CANX PML SERPINF1 ERAP1 PLG EPGN THY1 NUCLEOLIN HTATIP2 RHOB SCG2 COL4A3 EMCN ANG STAB1 AMOT EGF SHH AGGF1 ATP5IF1 NF1 NPR1 PROK2 ANGPTL3 IL18 TNNI3 TGFB2 ROBO4 BTG1 RUNX1 NOTCH4 ANGPTL4

Column: 41598_2025_2134_MOESM1_ESM.xlsx-GSEA_gene-GOBP_POSITIVE_REGULATION_OF_CELL_MIGRATION_INVOLVED_IN_SPROUTING_ANGIOGENESIS
Genes (21): CIB1 ANXA1 PTGS2 ABL1 PLK2 RHOJ SRPX2 GATA2 KDR JCAD HDAC9 NRP1 VEGFA FGF2 FOXC2 HMOX1 AKT3 FGFBP1 PIK3C2A MAP3K3 HDAC7

Column: 41598_2025_2134_MOESM1_ESM.xlsx-Genecard_gene-Integrins_in_angiogenesis
Genes (57): IGF1R IRS1 VTN COL5A2 CBL COL4A3 RHOA ADGRA2 ROCK1 COL11A1 COL1A2 RPS6KB1 TLN1 SPP1 PIK3CA F11R SRC SDC1 COL5A1 TGFBR2 ITGB3 RAC1 COL2A1 BCAR1 FN1 VCL CSF1R PIK3R1 VAV3 PTK2 VEGFA PIK3C2A EDIL3 PI4KA PTK2B COL7A1 CSF1 KDR COL11A2 COL6A1 FGF2 PI4KB ITGAV PTPN11 MFGE8 MAPK3 COL1A1 ILK COL3A1 HSP90AA1 AKT1 CDKN1B COL6A2 PXN ANGPTL3 COL6A3 CASP8

Column: 41598_2025_2134_MOESM1_ESM.xlsx-Genecard_gene-Angiogenesis_CST
Genes (89): ITGAV ITGA5 TIMP2 F2RL1 EGLN1 TGFBR1 NDRG2 FLT4 TIMP1 VEGFC TIMP3 EPHB2 ADAMTS1 SERPINB5 RECK CA9 FLT1 GREM1 REN NOTCH1 ITGA6 MST1R HIF1A THBS1 ITGB5 FGFR4 FGF1 NRP2 ITGB3 KDR PDGFRA EP300 ARNT SPRY1 PDPN MMP13 NOTCH2 PDGFRB ITGB1 HMOX1 MMP9 PTPN14 FGFR1 UNC5B TNC TGFBR3 CRIPTO DLL4 PLN PTGS2 HIF1AN NOTCH4 MMP2 FGFR3 NOS3 EFNB1 JAG1 TGFA MMP3 CCL2 EPHA2 EFNB2 TYMP TGFB3 TGFB2 MMP7 EPHB1 NEO1 NDRG1 ENG FGFR2 VWF TEK NDRG3 PECAM1 HGF NOTCH3 ETS1 NDRG4 TFCP2 F3 TGFB1 EFNB3 ANGPT2 CDH5 FGF2 CREBBP VEGFB PROX1

Column: 41598_2025_2134_MOESM1_ESM.xlsx-Genecard_gene-Angiogenesis_WikiPathways
Genes (19): FGF2 AKT1 ARNT NOS3 MAPK14 KDR MMP9 PLCG1 TIMP2 CREBBP MAPK1 FLT1 TEK PDGFB PIK3CA SMAD1 HIF1A SRC FGFR2

Column: 41598_2025_2134_MOESM1_ESM.xlsx-Genecard_gene-SARS-CoV-2_altering_angiogenesis_via_NRP1
Genes (5): NRP1 KDR ACE2 VEGFA FURIN

Column: 41598_2025_2134_MOESM1_ESM.xlsx-Angiogenesis_related_genes-ABL1
Genes (219): ITGB1 CCL2 HDAC5 PIK3C2A IL17F EPHA2 PI4KB NPPB NOTCH1 EGF STAB1 MMP2 FOXC2 SRC ROBO4 TGFBR1 PDPN NOS3 PTPN11 PROX1 CSF1R BTG1 ACE2 VEGFA ANGPT2 PLK2 ACVRL1 TEK SDC1 CA9 COL7A1 PTK2B SPHK1 HGF NDRG1 MAPK1 CDKN1B VEGFC EFNB3 SRPX2 ITGA5 EFNB2 CHRNA7 COL1A2 EPGN RHOJ CDH13 PDGFRB NOTCH3 EGLN1 SERPINB5 VCL EPHB1 CREBBP ANXA1 ANG MAPK3 THY1 COL1A1 BCAR1 HIF1A ROCK1 ILK COL5A2 NRP2 MFGE8 NR2E1 CASP8 FGFR4 EPHB2 ANGPTL3 TIMP1 TIMP2 FN1 CBL SCG2 ITGB5 FLT4 FGF1 PI4KA ETS1 TGFBR2 ITGB3 MMP3 ATP5IF1 COL11A2 COL2A1 CIB1 TLN1 KLF4 TFCP2 SERPINF1 MMP9 COL6A2 FGFR1 MEOX2 TGFB1 F2RL1 KDR MMP7 THBS1 HIF1AN ARNT NOTCH2 AKT1 PIK3CA VEGFB NDRG3 NUCLEOLIN DLL4 F3 PTGS2 HMOX1 STARD13 TBXA2R MAP3K3 EP300 SPRED1 TNNI3 PLCG1 TIMP3 HDAC7 CANX FOXO4 MST1R UNC5B NPR1 COL5A1 AGGF1 PML HSP90AA1 IRS1 ERAP1 FURIN VTN RHOB C1GALT1 TGFB3 FGF2 NRP1 RNH1 VAV3 PDGFB RAC1 ENG PROK2 MAPK14 ADAMTS1 COL6A3 COL4A3 PDGFRA FGFBP1 RPS6KB1 TGFA TYMP COL6A1 TGFBR3 COL4A2 TGFB2 JCAD FLT1 PF4 F11R SPP1 ITGB1BP1 SMAD1 COL3A1 ANGPTL4 HDAC9 ITGAV SPINK5 CARD10 FGFR3 RHOA PTK2 CDH5 PTPN14 CXCL8 EFNB1 ADGRA2 PIK3R1 HTATIP2 NF1 EMCN NEO1 SPRY1 COL11A1 MMP13 NDRG2 NDRG4 IGF1R TNFSF12 PLN FBXW7 MMRN2 EDIL3 PECAM1 PDCD10 TNC NOTCH4 PLG IL18 SHH PXN RUNX1 VWF JAG1 GATA2 REN MAP2K5 CSF1 AKT3 CRIPTO FGFR2 ITGA6 RECK MYH9 AMOT GREM1

Column: 41598_2025_2134_MOESM1_ESM.xlsx-DEGs-Gene
Genes (87): PTGS2 TIMP1 COL3A1 CDH13 MMP7 TNC TEK RUNX1 STAB1 SPHK1 HIF1A COL1A1 VEGFA ANGPT2 NOTCH4 MEOX2 FOXC2 PLG CSF1R NRP2 ILK CRIPTO NDRG1 COL11A1 PML PDGFRA VEGFC JCAD ITGA5 ANGPTL4 MMP13 NDRG2 COL11A2 COL6A3 COL5A1 ANXA1 COL4A3 EDIL3 PLK2 EPGN UNC5B CDH5 COL1A2 ANG EGF HMOX1 DLL4 SPRY1 NR2E1 COL4A2 VAV3 MMP9 GREM1 ANGPTL3 RHOB CA9 TGFB3 FGFR2 FGF1 FGFBP1 FN1 KDR SERPINF1 NOTCH3 PECAM1 TGFA COL5A2 NRP1 COL6A1 CSF1 PF4 FLT1 TYMP ADGRA2 PROX1 TGFB1 ETS1 TNNI3 FLT4 COL6A2 TGFBR3 SCG2 SPINK5 PDGFRB HTATIP2 GATA2 VWF

Column: 41598_2025_2134_MOESM1_ESM.xlsx-Prognosis-related_genes-Gene
Genes (46): ADGRA2 RHOB CDH5 FLT1 MMP9 NDRG2 JCAD PDGFRA COL1A1 ANG PLG PROX1 ETS1 NOTCH4 CDH13 COL4A2 PTGS2 COL11A1 COL6A1 SPRY1 COL5A1 SERPINF1 COL4A3 MEOX2 NRP1 TGFA RUNX1 TEK GREM1 GATA2 TGFBR3 DLL4 FGF1 UNC5B VWF KDR NDRG1 MMP13 COL6A3 ANGPTL3 TIMP1 PECAM1 SPHK1 COL6A2 FLT4 VAV3
